Paper: PMC7422660
Source: Rummagene, which extracts columns of genes from supplementary tables. Genes are given as human symbols even where the study used another organism, and not in the table's order.

Column: bmjdrc-2020-001338supp002.xlsx-Table_S2-Unnamed_2; bmjdrc-2020-001338supp002.xlsx-Table_S10-Unnamed_3; bmjdrc-2020-001338.nxml--Gene
Caption: mice adipocytes (GDS3601 and GDS2743, respectively), human pancreatic islets (GDS3782), and human PBMC (GDS3615) (**table 2**)  EWAS and/or GWAS (within 200 kb of CpG) replication of 48 differentially methylated CpG sitesABCG1CPT1AGBE1INPP5KKCNQ1SCDSREBF1GPBAR1HDAC10MIR2355;KLF7RCAN2–BTN3A3CPA3MYLIPNKX2-1PSMD3ATF3CREBBPDCTN5ELMO1GALNT7IL12RB2IL1RAPKNDC1LRBAMVB12ANUDT4PLBD1RXRASATB2SFXN3SLA2SYNGAP1SYT10TEX261UMODL1
Genes (35): ABCG1, ATF3, BTN3A3, CPA3, CPT1A, CREBBP, DCTN5, ELMO1, GALNT7, GBE1, GPBAR1, HDAC10, IL12RB2, IL1RAP, INPP5K, KCNQ1, KNDC1, LRBA, MVB12A, MYLIP, NKX2-1, NUDT4, PLBD1, PSMD3, RCAN2, RXRA, SATB2, SCD, SFXN3, SLA2, SREBF1, SYNGAP1, SYT10, TEX261, UMODL1

Column: bmjdrc-2020-001338supp002.xlsx-Table_S6-Unnamed_1
Genes (110): ABCG1, ADSL, AFAP1L2, AGRN, AJAP1, AKAP1, ALG3, ANKRD11, ATF3, ATP1B3, ATP5MK, AUP1, BEST1, BTN3A3, CCDC88B, CD52, CERS5, CHCHD7, CLCN7, COL11A2, CPA3, CREBBP, CTDP1, CUX1, DCTN5, DIXDC1, DMTN, DOCK8, EFHB, EHMT1, EIF2B1, ELMO1, FAM162B, FCHSD2, FZD6, GALNS, GOLGA4, GOPC, GTF2H3, HAAO, HDHD5, HSPH1, IKZF2, IL1RAP, INPP5K, INSIG1, ITGAE, KIF5C, KLHL21, KREMEN2, LMNA, LONRF2, LPAR5, LPCAT1, LY86, MBP, MCL1, MEF2D, MGLL, MMP23B, MSH2, MVB12A, MYLIP, MYO3B, MYOF, NCOR1, NDRG2, NDST2, PC, PDE8A, PDK4, PEX13, PHF20L1, PIEZO1, PLEKHA5, PNPT1, POU2F1, PTGFRN, PTP4A1, RACK1, RASGRP2, RIPOR2, RNF167, RNF187, RXRA, SATB2, SFXN3, SGCD, SH3PXD2A, SKA2, SLC11A2, SLC25A11, SLC29A2, SLC2A1, SOD3, SREBF1, STK10, TLE3, TNIP2, TRAPPC2L, TRIO, UBAC2, UBE2D3, UBXN11, VRK3, WIPF1, WNT5B, ZC3H8, ZMAT5, ZNF473

Column: bmjdrc-2020-001338supp002.xlsx-Table_S7-Unnamed_2
Genes (98): ABCG1, ADSL, AFAP1L2, AKAP1, ALG3, ANKMY1, AP2M1, ATF3, ATP1B3, BAHCC1, BTN3A3, CCDC88B, CES4A, COPS8, CPA3, CPA6, CPT1A, CREBBP, CUX1, DCTN5, DLX4, DMTN, DNAJC15, DOT1L, EHMT1, ELMO1, EMP1, FCHSD2, FZD6, GALNT7, GAREM2, GBE1, GNPNAT1, GPBAR1, GPR158, HDAC10, HMGCR, HSPBP1, HSPH1, IL12RB2, IL1RAP, INPP5K, KCNQ1, KHDC3L, KLK10, KNDC1, LRBA, LRRC28, LY86, MB, MCL1, MKRN1, MSH2, MVB12A, MYLIP, NDUFAF6, NFATC1, NKX2-1, NRXN2, NRXN3, NUDT4, OSBPL8, PDE8A, PDK4, PHF20L1, PLBD1, PNPT1, PSMD3, RAB5IF, RASGRP2, RCAN2, RNF182, RPS6KA2, RXRA, SATB2, SCD, SFXN3, SLA2, SMCO4, SORD, SOX5, SREBF1, SYNGAP1, SYT10, TBCD, TEX261, TIAM2, TNFAIP2, TNRC6C, TRIM63, TTC39A, UBE2D3, UMODL1, UVSSA, VRK3, VWA8, ZBTB46, ZNF628

Column: bmjdrc-2020-001338supp002.xlsx-Table_S8-Unnamed_3
Genes (13): BAHCC1, CPA3, GDNF, RNF187, RPL35, RPS6KA2, SLC29A2, SLC2A1, SOD3, SOX12, TBCD, ZC3H12D, ZNF628
